Gene lists read by software from the paper's tables and supplementary files (Rummagene). Names were converted to human gene symbols, whatever the organism studied; row order is not kept.

Genes (46): OR7G2 OR5P2 LRRFIP1 CLCC1 RESF1 SPATA13 MUC4 DDI2 TAS2R20 OR4D6 DHX36 AKAP7 ADGRE2 ZNF568 KLHL29 MUC2 ZNF804B TECTA TXNDC11 LGALS9 MKI67 POM121L2 CALU SMYD4 GAB4 GSTO2 VNN1 TBC1D25 BLK GCNT4 PRDM10 PCMT1 MUC6 TAS2R42 CREB3L2 OR7A10 PDE3A MUC16 CYP2D6 PVR WDR17 TMEM160 NPVF CRYBG2 NME7 RADIL
Column: 41598_2019_57358_MOESM1_ESM.docx-0-Gene
Caption: two groups (pool 1 vs. pool 2) by more than 2.5 fold (Supplementary Table **S1**)  Supplementary Table S1 and Information

Genes (6): CRYBG2 PDE3A ZNF165 CLCC1 POM121L2 MUC16
Column: 41598_2019_Article_57358.nxml--Gene
Caption: we found six SNPs associated with NVS, at a nominal P < 0.05 (Table **3**)  SNPs associated with NVS phenotype in the EPOS series (n = 1494)AIM1LCLCC1POM121L2ZNF165PDE3AMUC16

Paper: PMC6969029
